Paper: PMC11494038
Source: Rummagene, which extracts columns of genes from supplementary tables. Genes are given as human symbols even where the study used another organism, and not in the table's order.

Column: Table5.XLSX-Fig_10A-Obtained_from_LISA_p-values_were_transformed_using_-log10_p_𝑙_𝑜_𝑔_10_𝑝_log_10_p; Table5.XLSX-Fig_10C-Obtained_from_LISA_p-values_were_transformed_using_-log10_p_𝑙_𝑜_𝑔_10_𝑝_log_10_p; Table5.XLSX-Fig10E-Obtained_from_LISA_p-values_were_transformed_using_-log10_p
Genes (518): RBBP5, SATB1, AICDA, YY1, SPNS1, TGIF2, KDM6B, KDM6A, MAFK, MYC, STAT1, LDB1, POLR3A, NIPBL, GPS2, RFX1, KANSL3, SOX10, NR1D2, ZMIZ1, TFCP2, NKX6-1, KDM3A, POU3F3, ZFX, TOP2A, RNF2, FOXA2, PRDM14, ZFPM1, CTCFL, BRD2, KDM4D, GATA2, ETV2, MSL2, HAND1, CHRM2, RFX6, DNMT3L, KDM5C, NKX2-1, EED, MCRS1, GFI1, MYB, PWP1, NCOA1, DMC1, NFATC2, CRX, NPAS2, SRF, NCAPD3, NR1D1, NFE2L2, ELK3, NSL1, HEXIM1, PRDM9, MBD2, KDM4A, TAF3, SMAD3, INSM1, FOSL2, PAXIP1, STAT5A, CTR9, ZNF384, OLIG2, RAD23B, BRWD1, POU5F1, KMT2C, AUTS2, AR, NR0B1, NR1H2, RBPJL, FOXP3, KLF1, CLOCK, EHMT2, BMAL1, NFIB, MAFA, GTF2F1, HEY2, MYOD1, HNRNPL, TBX21, GRIP1, KDM2A, FGFR1, EHF, RARA, HIF1A, RARG, ELL3, DDIT3, IRF4, TBP, STAT4, KMT2B, CAPG, PBX1, PTF1A, RBFOX2, BMI1, CBX2, TEAD4, PRDM16, ASH2L, GABPA, SMARCC2, KDM2B, NCOR2, CDX2, HRAS, LUZP1, POU3F2, RUVBL1, TET2, SIX4, CBX7, FOS, MSL1, STAG2, IRF7, DDX5, CDK9, SIRT1, IRF1, MTF2, SATB2, SMCHD1, KLF4, NCOA3, HCFC1, ISL1, REL, ARID3A, ETS1, KAT5, SREBF1, CHD7, STAT6, ELL2, CTCF, NCOA2, NEUROD1, TEAD2, ARID1A, TWIST1, MYCN, SFMBT1, ZNF143, THAP11, DMRT1, EPOP, TDG, NFYB, TGIF1, RBPJ, NPAS4, ESR1, KLF15, SETDB1, REST, DPY30, NFATC1, TCF7L1, MRTFA, JUNB, HNF1B, POU2F1, RXRA, SOX9, ZC3H11A, LHX3, FEZF2, KLF3, MED23, POLR2B, SUPT6H, RUNX1, PHC1, WT1, KDM4C, ELF5, RUNX3, PPARG, GFI1B, JMJD6, EGR1, SMC3, PAX6, HIRA, TET1, TP53, BCL11A, SOX11, PPARA, H2AZ1, TMPRSS4, SRSF2, SUV39H1, SS18, RFX3, HDAC3, ZKSCAN1, BATF3, TFAP2A, WDR5, E2F1, MYBL1, GTF2B, SIN3A, CHD1, USP16, RXRG, HEY1, ING1, MEIS1, JUN, TCF12, NFYC, SOX17, NELFB, SUZ12, SRSF1, TBX3, UBTF, TRIM63, ZIC3, THRA, ATF3, CDK8, PARP1, MITF, NKX2-5, PRDM1, SIN3B, OGT, ERF, PER1, NKX3-1, SUMO2, SOX2, MEF2D, GATA3, PRDM5, CUX2, FOXD3, KDM4B, ACTB, HSF1, SUV39H2, E4F1, LBR, TOP2B, PARP14, SPIB, FOSB, HOXB4, MECP2, BHLHE40, BRCA1, GRHL2, GATA4, BACH2, ATOH1, MAZ, TBXT, ATF7IP, GLI3, SOX6, NR5A2, DAXX, RORC, H1-0, GLI1, ASCL2, STAT5B, NBN, AEBP2, MED12, TET3, NFIL3, FOXL2, PDX1, JUND, CDK7, MAPK8, RFX2, RAD51, KAT8, HMGA2, DPPA2, PHF19, RYBP, MEN1, NR0B2, UTF1, ZIC2, HDAC2, SLC5A5, NLRC5, SPI1, MYF5, STAG1, H2AX, JARID2, NR2F2, MTA2, TNFSF11, TFE3, PKNOX1, ELK1, EP400, NUCKS1, IKZF1, KLF5, USF2, ONECUT1, EGR2, TAF1, ETV6, CXXC1, ZFP57, PAX7, RORA, FOXO1, GRHL3, CLK1, RAG2, ZNF335, TCF4, VDR, BCL3, HNF4A, AHR, MBD1, GTF2E2, MYOG, TRIM33, HDAC1, NELFE, NR4A1, NRF1, PPARGC1A, SMARCA4, MBD4, SRC, ERG, GATA1, DNMT3A, AFF3, NFYA, TRIM28, LMO2, CREB1, PHF20, HELLS, INO80, MXI1, SUMO1, BAZ1A, YAP1, SMC5, CRY1, ATF4, CHD4, RELA, HOXC9, NFE2, NKX3-2, AFF4, SMAD4, CHD8, BRD4, DICER1, DMRTB1, SCML2, E2F4, NFIC, EOMES, BATF, HOXA9, IRF8, MAX, SMAD1, CBFB, TFAP2C, LHX2, EBF1, HOPX, CEBPG, RCOR1, MEF2C, HSF2, USF1, DNMT3B, MED1, SMAD2, SP1, PAX3, BRD3, MRTFB, ASH1L, BCL6, NR3C1, GTF2A1, ZBTB17, SOX3, MAF, LYL1, CEBPA, NLRP3, GSK3B, CREBBP, ESRRB, TBX19, STAT2, POLR3GL, CEBPB, TCF7, GATA6, MSX1, SUPT5H, FOXA1, TAL1, ESRRA, ZNF322, POLR3G, MYO1C, FOXK1, ASCL1, OVOL2, RAP1A, H3-3B, OTX2, KMT2A, CTNNB1, MEF2A, NELFA, EZH1, SMC1A, IKZF2, CLEC4F, IKZF3, IRF3, TAF7L, ETS2, TAF9B, TEC, EZH2, MBD3, REPIN1, PSMB1, CBX3, KAT2B, NANOG, RAG1, MTOR, NCOR1, SIRT6, ATRX, PRDM4, PHOX2A, ATF7, STAT3, SMARCA5, RUNX2, PER2, FOXO3, E2F3, NR6A1, PAX5, POLR3D, SOX4, THRB, MLLT3, ZFP42, ERCC3, SIX2, RFX5, DZIP3, BARX1, CRY2, ELK4, FLI1, TNNI2, MAFF, BAZ1B, NOTCH1, CSTF3, PITX1, KDM5B, MZF1, CBX5, RELB, AURKB, RAD21, H1-3, RB1, KDM5A, ELF1, CBX8, TBX20, CHD2, POU3F1, NEUROD2, ELL, TBX5, ATF2, KDM1A
